Source: Rummagene, which extracts columns of genes from supplementary tables. Genes are given as human symbols even where the study used another organism, and not in the table's order.

Genes (9): IL10 CYP2E1 IL17A CYP7A1 KRT7 PNPLA3 IL6 FGF19 NR1H4
Column: ijbsv20p4438s1.pdf-3-Unnamed_1

Paper: PMC11380448
